Paper: PMC12614742 (part 3 of 3)
Gene lists read by software from the paper's tables and supplementary files (Rummagene). Names were converted to human gene symbols, whatever the organism studied; row order is not kept.

Column: NIHMS2112495-supplement-MMC2.xlsx-S8-Table_S8_Mean_expression_counts_per_million_of_colocalized_eGenes_in_single-nucleus_skeletal_muscle_samples
Genes (919): PTPN22, SMAD3, NFATC1, RAB22A, PITX3, AS3MT, BIN3, MYO19, IST1, DARS1, USP39, GGT7, DUSP7, SPDYE2, GIMAP7, HTR4, PIGV, MANF, KCNH4, CSF1, MAPT, GSTM2, TSPAN9, REST, PCDH17, CCNE1, CNN2, C10orf88, B3GNT8, SNX31, CABLES1, ANK1, PRKD2, DIP2B, NR1H3, STX4, PPHLN1, DGCR2, RAB7A, ABCB9, KRTAP5-9, FHIP1A, THAP9, SHANK3, TCEA3, TNFAIP6, EIF3C, MRPL38, GSDMA, NUP210, TPSB2, MRPS21, SMARCAL1, LATS1, ABCC5, ZDHHC24, HLA-DQA2, CLN6, FAM124B, ATRAID, AP3S2, SLC22A4, ATG16L2, SERPINF2, HPR, DNMT3B, RPS6KA5, TMEM167B, MAP2K6, APOC1, GBE1, AGT, GOLGA4, PCBD1, TPCN2, SLIT1, SLC2A12, DUOX1, GSTM3, HHIPL1, SPX, PRIM1, ARHGDIG, GPR155, ZNF76, CFAP61, TAF4, NARS2, GLS, HOXC10, EPHA2, LIPJ, LMO1, ZNF471, SKA2, FBXL22, RAB5C, GIGYF1, NOP58, MED23, HYAL1, GPN1, AFF1, TPRA1, TMEM150A, CAMK1D, SIX6, GAK, HEATR3, RNF215, PHACTR4, PLEKHA1, SLC68A1, EYA1, BORCS5, ZNF322, POFUT4, UPF3A, TIE1, ATP13A2, LRRC8C, ISYNA1, MST1R, HAUS6, GAB2, SLC2A4, PGRMC2, ZNF644, HM13, RSRC2, GNMT, CIAO3, NUDCD3, TEX9, CABIN1, CELF1, SUCLA2, CORO1C, UCN2, SLC33A1, PDE4C, DNAJC11, KAT8, ABCG4, MCF2L, SND1, CD320, ICA1L, RAD9A, IRX3, RPAP1, SULT1C2, SYPL2, HSD17B12, NMI, METRN, FOXD3, HARS2, RAC3, LYLDT1, HSD17B11, SMIM38, STEAP1B, MTOR, AKR1A1, NEK4, MOGS, TRIM8, ENDOG, USP37, C16orf86, CTSF, RGS14, SIRT3, CERS5, EEPD1, ZBTB38, SP1, ERGIC2, CALCRL, CEP43, ORC4, ACOT4, TFPI, ITPK1, PPIP5K2, DHX36, CLPTM1, PSRC1, AMPD1, RAD51C, WNT6, ANKRD44, BAHD1, NT5C, TIGD7, TCP11, DYNC1LI2, IK, ASAP3, SIDT2, BID, HSPB9, MSANTD1, FGF17, TLCD5, APOL6, SLC1A5, FASN, ANKRD36C, PPFIA2, FEZ2, NNT, UBE2L3, PTGES3, SLC25A29, HTT, LMF1, PPP1R1C, CDYL2, PRKAB1, SELENOI, SERINC1, TRABD, VPS11, NUDT9, BMP7, DNAJC4, DFFA, ANXA7, CNIH4, MRPL43, OPRL1, SRGAP3, VPS13A, ZNF470, TIMCC, INO80E, SHMT1, NOXRED1, NT5C3B, MIER1, SEMA3C, LRRC45, UBE2D3, MAP1B, RETREG3, RAC1, DMAC2, UMPS, TEX14, GBA2, ST3GAL4, BCL7B, SKIC2, EML3, NME9, GSTM1, SLC5A6, TRAK2, DDTL, TAF6, FGD5, SESN1, TAP1, PLEC, ANKRD26, ACVR1B, LDHAL6B, RNF130, WAC, SGSM1, ZSCAN29, ARAP2, CARNS1, ADGRL4, SERPINC1, NMB, KANSL1, TOM1L2, SCAP, TMEM165, YARS1, STAT4, MED6, SLC5A11, MYRF, FNBP1L, ADGRE2, TRIM65, FUBP1, CPTP, NPIPA1, LSM14B, RAPSN, ABCA8, WARS1, UBE2R2, C2orf42, FCER2, PCMTD2, LYZ, INTS11, TCEA2, SLC35E2B, LST1, ZRANB1, MTCH2, KBTBD4, ADH1A, PRUNE1, COPZ2, NPAT, CWF19L1, NF1, PMF1, RGS9BP, ERICH4, CALML4, PPM1M, GGNBP2, GABARAP, DLAT, ITGA1, HAX1, FBF1, SLC75A1, FURIN, CDKN2C, CD40, CBLN3, PEX6, SLC2A11, S1PR3, SLC25A24, IRF5, CYB561D2, TMC4, YWHAZ, DNAJA3, SLC23A3, FGFR1, BEND6, SPATS2, SLC4A1AP, ATP5F1D, CYB5D2, PDLIM4, MECR, MIF, C14orf39, SEC23A, SLC16A3, RBL2, JMJD7-PLA2G4B, CCDC116, LTA, ZBTB46, B3GALT4, TRIP12, SCAMP5, TDRD1, CREB3, TOMM7, LBHD1, MDM4, GNL3, IRX1, ANAPC4, ARL17A, PFKFB2, LOX, IQCN, PSEN1, ATF1, HACE1, DNAJC13, BPTF, C1QTNF4, CCT6A, CCDC66, CIAO1, SYNCRIP, PGP, ABO, FOXN2, LUZP1, DENND4C, PPM1J, TMEM225B, MAPK10, KANK2, GDPD3, PIK3R1, YKT6, CENPS, L3MBTL3, TRIM74, ENTPD3, ZNF276, LAPTM5, RHCE, NAA60, PANX1, STK38L, AGAP5, NKX3-1, RAB5B, SNRPC, NBEAL2, DYNC1I2, ASPSCR1, CRCP, XPO7, C1QBP, DDB2, ASCC2, TXNDC17, JMJD8, BRWD1, RHOC, POLI, C8orf58, KCNIP2, PRPF4, CCDC32, PIGW, ZMYND12, PCNT, NT5DC1, RNF10, STARD10, OGDH, STAM2, EPM2AIP1, PROCA1, APEH, PELO, ZNF667, UBA7, ATG16L1, SAE1, TMBIM1, DCXR, CBFB, LIPA, CALM2, TOM1, SIK3, BCR, NMT1, ZFP91, THUMPD3, NAT14, HERPUD2, ACVR2A, HES4, DOCK5, FKRP, AMHR2, SPAG7, DENND1A, SPPL2A, NSA2, PSMG1, AKTIP, EFCAB8, FRS2, HSD3B7, DDX17, GPAT2, YLPM1, BRD3, ERN1, PRADC1, SREBF1, CNOT9, BCAR3, NUPR2, ZNF605, METTL25B, SEPTIN9, DNASE2, THAP3, DLG5, MAK16, MPND, CCND2, COMMD7, ZNF71, ZZEF1, CCDC57, CEBPG, CYTH1, ZCRB1, MMP16, CYP21A2, SEC11A, SLC25A22, PPP1R13B, SYCE2, POP5, HOXB6, TCF21, APOM, CBFA2T2, ZNF436, NPC1, TIPARP, PEPD, MFAP2, BEND7, RPS6KB1, NT5E, DNLZ, MDK, TOP3A, ZNF517, FADS2, USP34, SGCB, UBE2E3, SEC16B, UBXN1, C4BPB, KDM2B, BRICD5, THOC7, MADD, WBP4, ARL14EP, EPN2, HGFAC, ZNF148, MRTFA, OGN, AMPD3, PNMT, DDX25, FGF7, ZZZ3, VEGFB, OLA1, SLC66A3, UVSSA, GGCX, ZFP30, SAAL1, YTHDC2, TPM2, SNX13, APLNR, PRMT6, EXOSC5, MAST4, RFTN2, TPD52, SRP54, XKR9, CD300LG, PDIA2, ANGPTL2, KLF1, SCARB1, RPS26, KLHL17, RPS18, GALNT2, ZNF266, KLRK1, HMBS, LACTB2, OR51E1, WASHC3, CDK5RAP3, JAZF1, GTF2IRD2, ARHGEF40, CHMP3, RGS19, PABPC4, UBE2I, MSH6, TMEM129, SPC25, FAM114A2, CEP192, GATM, SUGP1, PHC1, HLA-DQB2, ARL17B, CTNNAL1, CEP57, EIF2AK4, CCAR2, TMEM50A, HLA-DRB5, MYO9B, KLF5, RECQL5, SUOX, PARP12, NPC2, TSEN54, FAM149B1, CLIC1, NUS1, CENPX, GPR137B, SUSD2, HRCT1, IPPK, CHMP2A, RPRD2, STRC, SCAI, DNAJC16, INHBB, KHNYN, IP6K2, DDT, PENK, WHR1, LAMB1, NTN5, ATP5IF1, BLTP3A, NEFH, DHX30, ZC3H7B, F2, UBE2Z, SOX8, SLC41A1, IPO11, RMC1, PPP2R1B, HEMK1, ATP5MC1, ID4, SAXO1, UBAP2, TRIP4, RAD9B, CEP76, GUCY1A1, NUDT2, SPATA33, PPM1A, HSPA4, TAF11, PPDPF, KDSR, HOXD4, CPXM2, BRD3OS, XPO5, SLC25A37, AHSA1, INTS4, MXD3, LTBR, MXRA7, MVK, YWHAB, STX1B, WDFY2, SLC30A4, RHOA, B3GAT1, UPK3A, ZNF385B, SETD1A, EXOG, LIG3, SSBP4, LMX1B, SOAT2, ZDHHC6, TRIOBP, ACP2, ADRB1, CALML6, CENPE, AAMDC, LITAF, DUSP14, LRATD2, HOXC5, HLA-G, TAL1, CDK11A, VKORC1, GUSB, PCGF3, SMIM17, PLEKHO2, FAM234A, ADAM17, MRAS, NT5C3A, YWHAH, NMRAL1, RAD52, OR51E2, FRK, TMEM150C, PIDD1, CELSR2, TP53I13, SRA1, WASF3, DAGLB, SMC4, RPL8, CBX1, DDHD2, PDE3A, GTF2I, PRKAR2A, ZNF786, YPEL4, GCDH, COQ5, CLDN23, GPIHBP1, SULT1A2, SLC15A2, SMCR8, MAGI3, FABP1, ARHGEF25, RIC8B, DPY19L1, OCEL1, ZC3H13, SLC22A5, DCAF16, AGPAT1, NDUFA2, MARCHF2, C20orf203, PLA2G6, CYBRD1, TUBG2, VAMP5, MMRN1, FGFBP3, RPS6, PFDN1, RETREG2, NADSYN1, M6PR, GID8, WDR1, ANAPC5, ZNF10, FILIP1, HAGHL, OSBP2, FGR, RABGAP1L, RARS2, LBH, NDFIP1, FNDC5, IL23A, NEURL2, BNIPL, RELA, ABLIM3, CCDC142, ARHGEF19, FGFRL1, PROCR, ZNF835, MYO5C, TTC12, ZP3, CCDC127, SNAPC4, MTAP, MAP3K3, MAP3K10, EEF1AKMT1, LRCH1, PDCD5, CARF, THBS3, DPYSL4, SS18L1, MED8, MED29, DISP2, FGF2, NUCKS1, EXOSC6, ZSCAN26, CCDC92, AFF3, HSPB7, FUT8, HLA-C, SLC2A4RG, AKT2, DET1, WASHC2C, IFT81, TMEM258, HOXD9, ABCC8, TADA2A, TARS2, C1GALT1, AFG2B, TMEM60, FTO, TPPP3, C11orf24, EXOC4, HMGCR, RIT1, CEBPA, NAGLU, TEX10, RNF141, TAB1, ARPC3, SLC67A1, CLOCK, ADAMTSL1, SEC23IP, EHD4, PSMA6, BEGAIN, AHRR, CRELD1, UBE3C, RASSF1, PREX1, PRICKLE4, ERAL1, CBX8, ATP2A3, PM20D1, ZDHHC5, SH3PXD2B, QRICH1, FRYL, N4BP2L2, MRPL55, CNP, TGFB1, KANSL2, H2BC5, ZNF200, LIME1, DDX27, KPNA4, MAN2C1, CDC16, UQCC3, RFT1, FADS1, GRAMD1A, TP53BP2, CEP68, ARHGEF18, TMEM52, PLEKHH1, NTHL1, PDXDC1, SACS, FCGR2A, PGS1, RGP1, RGS11, CPXM1, CD164, SSC5D, KIF5B, MAP1LC3A, CTSB, MXRA8, CYP1A1, COQ3, PLTP, EIF2B2, PRRT1, LMBR1L, FEN1, CTC1, ZNF251, PPP1R3A, ANKRD9, GP1BA, CLEC18A, CAND2, PCK2, ILRUN, TSKU, FAM174B, RBM6, FAM76B, IRF1, NFS1, DNAAF9, SPDYE5, H1-7, NPEPPS, CTNNB1, HLA-DRA, NUDT14, MTIF3, NCF1, ZNF100, CALR, AP5B1

Column: NIHMS2112495-supplement-MMC2.xlsx-S9-Unnamed_11
Genes (420): TBCE, BTD, KLF14, DHRS11, FST, POLA2, SPDYE9, ATP2B4, STARD10, NUAK2, C17orf107, PACSIN1, SLC2A4RG, ZC3H13, HAUS6, TYRO3, FAM234A, TUFM, PRSS12, RGP1, SPAG7, ARL17B, PNKD, SMCO4, HSPA4, PABPC4, SLC39A8, PSMC3IP, GATC, AHSA1, LIME1, CAMK1D, EMILIN2, INHBB, TH, UBE3C, SLC22A3, FAM185A, SLC41A1, MED23, SMC4, DDI2, PLEKHA1, SNUPN, RAB29, ABO, PCGF3, ZNF251, STRBP, PGM1, RDH14, CCND2, CADPS2, NPIPA1, NCF1, CREB3, PHF20, KLHL42, NF1, TET1, ANKRD9, GAK, TCF7L2, ANGPTL7, TEFM, INO80E, EXD2, KAT6A, CCAR2, PCDH17, PDGFC, IRS1, IMP3, DCAF7, ZNF738, ERLIN1, RBL2, PCBD1, YTHDF2, HSPB7, MSX1, MED1, HSD17B12, BRD3OS, ZDHHC18, SOSTDC1, ATP2A1, ENTPD3, NUCKS1, MARK3, PACRG, EIF3C, LEKR1, RFT1, VGLL3, SNX11, SIPA1, FAM180B, ACOXL, NOXRED1, AK4, RPL39L, BAIAP3, TNFAIP6, ZBTB9, POP5, PLA2G6, HMGN2, EIF3CL, NADK2, FEN1, MAN2C1, TMEM106B, PPP1R11, ZNF276, TAPBP, SETD9, OSGIN1, LAT, CBX1, TMEM219, HMBS, WBP4, SNAPC4, GGNBP2, ZNF641, MSH6, JAZF1, STEAP1, NPC1, SLC43A2, ENTPD6, XPO5, SEC23IP, SGCB, BIN3, VPS11, ARPIN-AP3S2, BARX1, ADAMTS9, AKTIP, MSMP, ORC4, SAXO1, SLC25A11, QKI, GCDH, SLC2A2, PDIK1L, NKX6-3, SH2B1, SSR3, WFS1, TAL1, CCDC9B, NPY, CCNH, ZFP91, LTBP3, PIGW, HMGXB4, MTOR, MTNR1B, ETAA1, POMT2, FNDC3B, DCAF16, DAXX, SPAG4, MAN1A2, ZNF34, CYB5D2, S100PBP, LRRC45, AGPAT1, MYO5C, IFT38, TRIM66, MYO19, GP1BA, SPG7, CAMK2B, CPB2, GBA2, SYCE1L, CMIP, HNRNPA2B1, YARS1, ZBTB20, HEY2, UBE2D3, TSC22D2, PTH1R, PPP2R3C, EYA2, WNT6, RNF39, GSTA2, RNF10, VEGFA, SRP54, ZGPAT, DNLZ, MAFF, MINK1, TENT5C, BMF, CPLX1, FANCA, DLK1, IGF2BP2, ANKRD27, CENPX, UBE2E3, ARG1, PDE3A, YBEY, ANK1, FADS1, CITED2, CKB, RBM43, TOM1, KCNJ12, LRP12, DMRT2, TRPS1, DGAT1, CEP43, CRY2, PPP4R3A, COQ5, MAPT, TP53INP1, ACTN1, ADORA2A, ABCC9, EVI5, MAST4, CFAP44, SIX1, RBM6, COMMD5, FNDC5, NCAPG, ARAP1, SPATA31H1, PGS1, TSHZ3, EVI2A, RPAP1, CYTH1, FXYD6-FXYD2, DEUP1, EIF5, CRHR2, FAM13A, MANBA, MNAT1, ST6GAL1, MUSTN1, KLHL27, ZNF513, AP3S2, BNIPL, KCNJ8, MCC, FXYD2, CALR, TOMM7, ANKRD28, CEP68, TM4SF1, RSBN1, UBAP2, ARL14EP, UBE2E2, KANSL1, B3GALT4, C8orf58, H1-7, MITF, SAE1, GSTA1, ZNF429, LEPR, TIPARP, NOP58, SREBF1, ZNF10, MON1B, MCRS1, DOC2A, KDM5A, NRBF2, AGBL2, ATP5F1D, SLC12A8, RETREG3, HBZ, FAIM2, ADGRL1, HACE1, MTIF3, BCL2L11, STEAP1B, HERC1, LRRC37A2, RMC1, NEIL1, DNAJC4, HIRIP3, VPS53, TMEM150C, KIF1C, TSEN15, ATXN2L, TMEM216, GPSM1, BEGAIN, SCAMP5, PCNT, SIX4, TRIM63, VEGFB, PTGFRN, TFDP1, DGKB, ARFRP1, CHRNE, RXRA, FADS2, NUS1, CYB561D1, CSRNP3, RC3H2, CDK8, NFS1, HORMAD2, PCK2, TIMP4, GRB14, PPP1R3B, ANAPC5, BAZ1A, DGKD, RNF6, DNASE2, ZNF703, NMI, CBX3, FNBP4, ABCB9, C1GALT1, RGS17, PENK, ADCY5, CLN3, MRC2, SPDYE2, PRKD1, GTF2I, C1orf52, NOL4, TCF19, SELENOI, PRICKLE4, STC1, SLC37A4, RPL8, METAP2, KSR2, ANGEL1, GLP2R, DCP2, SLC12A2, RGS9BP, TUBG2, PNPLA3, TSHZ2, MRAS, HMG20A, ADRA1B, TM4SF4, C1QTNF4, KPNA4, ERLIN2, PPP2R5A, ATXN7L2, SGSM1, MST1R, PGRMC2, DLC1, PTPN22, FCGRT, SNX10, SAMD15, BRD3, CPNE4, UPB1, RAC3, HYOU1, NUP210, CARMIL3, MAGI3, MTCH2, CD101, ZNF517, SULT1A2, ARL17A, ZUP1, EYA1, SCTR, OTOF, GBA1, KCNU1, GTF2IRD2, NPC2, MRPS30, CDKN2C

Column: NIHMS2112495-supplement-MMC2.xlsx-S9-Unnamed_12
Genes (418): PRKD1, NRBF2, SPG7, AGPAT1, DOC2A, BARX1, PCGF3, CCNH, RMC1, SREBF1, ERLIN1, SLC43A2, TMEM150C, ATP2B4, PDE3A, RNF39, HMBS, CCAR2, YARS1, RSBN1, DEUP1, NCF1, CRY2, VEGFB, HACE1, ZDHHC18, UBE3C, GRB14, GTF2IRD2, IFT38, MAGI3, PPP2R5A, GGNBP2, SNAPC4, ZFP91, KPNA4, VEGFA, TIMP4, DDI2, SEC23IP, ZBTB20, FXYD2, SETD9, H1-7, MRC2, RBM6, SPAG4, ORC4, RGS9BP, GAK, SMCO4, TMEM216, C1GALT1, TENT5C, PGRMC2, STEAP1B, ZNF429, TAL1, NCAPG, ANKRD27, AP3S2, MAFF, ST6GAL1, MTIF3, ABCC9, EXD2, CPLX1, SLC41A1, PNPLA3, UBE2D3, FEN1, TSHZ3, SLC12A8, ZC3H13, NOP58, DNASE2, C8orf58, MSH6, CRHR2, PCK2, TSEN15, S100PBP, TUBG2, GSTA2, ABCB9, SLC37A4, LIME1, TRPS1, PACSIN1, HSPB7, GATC, PACRG, ARL17A, SGCB, SLC2A2, PGM1, YTHDF2, MAN1A2, ZGPAT, MTCH2, AGBL2, STRBP, LEPR, MNAT1, PDIK1L, INHBB, MCRS1, UBE2E3, MARK3, CMIP, NOXRED1, ZNF276, ARPIN-AP3S2, ENTPD6, NPIPA1, SPAG7, IMP3, ABO, EIF3CL, FNBP4, LAT, DLC1, CYTH1, FAM180B, AK4, GLP2R, NPY, TAPBP, TMEM219, CYB5D2, ZNF641, TUFM, RAC3, TMEM106B, TET1, NEIL1, CALR, MSX1, ARAP1, ZNF10, CDK8, EVI5, SULT1A2, MUSTN1, DNLZ, PTGFRN, EIF3C, CBX1, ATXN2L, CAMK1D, ANAPC5, RBL2, BEGAIN, WFS1, MAPT, GBA1, TRIM63, BRD3, ZUP1, ZNF251, LRP12, PCDH17, CAMK2B, HERC1, HSPA4, SCTR, PABPC4, SIX1, CFAP44, MED23, PHF20, PIGW, MST1R, TM4SF1, CLN3, KIF1C, GBA2, FAM13A, SPDYE17, EMILIN2, ARL17B, DHRS11, ZNF703, STARD10, ADAMTS9, RBM43, TP53INP1, SAXO1, MRAS, BRD3OS, ATP2A1, ARFRP1, HMGN2, FADS2, SYCE1L, RGS17, GSTA1, VPS53, NADK2, METAP2, TIPARP, CPB2, TFDP1, NUS1, CD101, TEFM, HEY2, PPP2R3C, CREB3, STEAP1, ADRA1B, HMGXB4, GCDH, SNUPN, PCNT, TH, ETAA1, PRICKLE4, MAST4, GPSM1, ACOXL, HIRIP3, KAT6A, PRSS12, SMC4, ANKRD9, TCF7L2, PPP4R3A, CDKN2C, CCND2, POLA2, QKI, RGP1, MANBA, RDH14, ZNF34, SAE1, WNT6, STC1, ZNF513, COQ5, SLC25A11, CPNE4, KSR2, YBEY, MON1B, BCL2L11, PLA2G6, LEKR1, MYO5C, HMG20A, KANSL1, RPAP1, OTOF, C1orf52, NPC1, CYB561D1, DGKD, NF1, POP5, DGAT1, CHRNE, LRRC45, KDM5A, SRP54, UBAP2, WBP4, SLC22A3, ENTPD3, DGKB, VPS11, FAIM2, NUAK2, MRPS30, MCC, ARL14EP, PCBD1, RNF10, RFT1, ADGRL1, BMF, CCDC9B, PPP1R3B, ANGPTL7, MINK1, RXRA, FAM185A, NKX6-3, AHSA1, SPDYE2, DAXX, AKTIP, GTF2I, DNAJC4, ANKRD28, ERLIN2, BAZ1A, SPDYE16, PGS1, ZNF738, MTNR1B, SIPA1, SH2B1, FXYD6-FXYD2, BIN3, BTD, KCNJ8, CBX3, SLC2A4RG, VGLL3, PENK, FCGRT, FANCA, ADCY5, RNF6, XPO5, EIF5, RAB29, CEP43, SNX11, TYRO3, EYA1, HORMAD2, ATXN7L2, PLEKHA1, LTBP3, HSD17B12, NMI, SGSM1, SELENOI, SNX10, NFS1, B3GALT4, CSRNP3, NPC2, CARMIL3, TNFAIP6, HBZ, ZNF517, ADORA2A, SSR3, CKB, TM4SF4, JAZF1, IGF2BP2, C17orf107, SCAMP5, KLHL42, MTOR, GP1BA, PNKD, PTH1R, RPL8, COMMD5, C1QTNF4, FNDC5, HNRNPA2B1, TOMM7, DCAF16, EVI2A, ACTN1, SLC39A8, EYA2, POMT2, RC3H2, MAN2C1, NUP210, RETREG3, KLHL27, SLC12A2, MYO19, UPB1, FADS1, HAUS6, SOSTDC1, DLK1, BAIAP3, MSMP, UBE2E2, CITED2, ATP5F1D, IRS1, ANK1, ZBTB9, TCF19, DMRT2, KCNU1, MITF, BNIPL, DCAF7, NOL4, HYOU1, TOM1, ARG1, MED1, FST, DCP2, TSHZ2, SIX4, PSMC3IP, TRIM66, PDGFC, OSGIN1, SAMD15, FNDC3B, CEP68, PTPN22, TSC22D2, PPP1R11, CENPX, RPL39L, LRRC37A2, INO80E, CADPS2, SPATA31H1, NUCKS1, KCNJ12, ANGEL1
